Paper: PMC7470713
Source: Rummagene, which extracts columns of genes from supplementary tables. Genes are given as human symbols even where the study used another organism, and not in the table's order.

Column: main.nxml--Protein_Name
Caption: that interact with these human proteins are queried using DGIdb (http://dgidb.org/) and reported in **Table 8**  List of drugs associated with the predicted target human proteins that interact with the proteins of at least 3 different virusesTNFHSPD1CALRHSPA5IKBKEB2MPSMB9HSP90AA1PIK3CBGSK3BAPOECHUK
Genes (10): MYH11 OMG THEM4 TTC3 TEX10 ANXA4 MYO1A RTN4RL1 NOSIP PCSK1N

Column: main.nxml--Human_Protein_Name
Genes (12): APOE CALR CHUK GSK3B HSPD1 HSP90AA1 IKBKE TNF B2M PSMB9 HSPA5 PIK3CB

Column: mmc2.xlsx-Sheet1-Protein_Name
Caption: Multimedia component 2Excel file containing predicted human proteins having 70% average prediction probabilty score. Columns include predicted human protein's uniprot accession, uniprot name, gene name and prediction score. Source: https://sites.google.com/site/supplementcovid19work/files
Genes (1311): EIF2AK4 LDLR UBE2Z VPS16 FBLN2 CPSF2 DDR2 RAB4B DYDC2 PCSK1N ARL2BP VPS18 DDB2 FRYL RPS6KA3 CSTF2T RNF4 VPS29 CCT6A PYDC2 PCYT2 GNL3L SAR1A SPATC1 PSMC3IP RPL5 ANXA3 PPIA BHLHE41 KLHL26 PBK RMND5A LAMP2 NPTX2 PER3 GBA1 MTPN MYH2 RAB35 BFSP1 RAB5A HAUS2 EIF3D SERPINA4 BCAS1 TSEN34 GBP1 MINDY1 ATXN7L3 DOCK9 MCUB PARVA FBXW5 ACAD8 FLOT1 TMOD1 NOSIP DYSF MIA NUCKS1 HSPH1 H2AZ1 RPN1 TRIM25 DRG1 HPCAL4 UMOD G6PC1 S1PR3 PHAX YWHAB EXO1 IPO13 HID1 TUBG2 HM13 MYO16 RPL7 GSS IMP4 CHMP1B PLRG1 CCNC ERO1A PSMA6 NDUFB8 PRMT2IP PYGL GAL3ST4 EVI5L SERPINA7 VCL MORF4L1 CA6 PSMA2 ABCB4 STAC3 UTP6 ABCA4 SLC25A10 KRT16 EXOC3 TBC1D8 NLRP4 DHX38 MVP RAB13 DEF6 RAB25 PDGFRB NPY5R SNW1 PNLIPRP2 HS1BP3 COMMD4 HSPA1A TSSK2 HK1 POLR2C PPP2R1A HBD SLC16A3 EXOSC10 RPS6KA5 ALMS1 GTPBP10 RIC8A CUL3 CTBP1 VPS28 CNOT9 CYP11B1 IFT57 FGG CTNNBIP1 SEMA3A SLC22A24 ACTN2 URB2 RHPN2 KLB ADCK1 APC2 SRP14 NEBL S100B CLIP1 GPBP1L1 RASD1 DUSP12 CNTRL NOLC1 CLDN8 KCNV2 TRIP6 DUOX2 ARSA SIRT6 KIF20B HMMR EAPP COPS7A ISL2 CNOT12 YWHAQ U2AF2 FAP MTOR CCS TRPC3 TPST1 DHPS MRPL44 DDX54 NUMBL AGTR2 LRP12 HTRA1 TIMM22 MADD IFI6 MET KIF14 ATP5MF BLOC1S6 MSC ACLY ARHGAP18 PSMD5 UBA1 HINT1 SMC2 CIB1 QTGAL FBXW11 CARD14 KIF5A ENO3 MIB2 NPHP1 TGFBR3 CEP192 ILF3 PCYT1B ROCK2 COMMD1 SPG21 PLSCR4 SERPING1 ABCE1 CCDC33 SUPT20H TRIM6 AIF1 IFT80 GNB3 TRPC5 CDK5R2 TADA2A PSMC5 SMPD1 BCHE ARF4 TNIP1 OVGP1 UPF2 SLC25A5 CAPZA2 RNF128 TRIP10 EIF2B1 SPTA1 BNC2 LTC4S DDX24 HSPBAP1 TRPC7 UBE3C UQCRQ TBC1D7 VPS33A HBB VASP DCX TEX10 BMP1 POLD4 NLRP1 RCC1 TAP1 SPTSSA FDFT1 EHD2 TNNT2 HAPLN1 ATP6V1G1 NT5C2 ERBB3 CCDC120 TBL3 PPIC APP DOK2 CEP162 MRPS22 TRAF1 ARF1 ESS2 CNDP1 DHRS1 AQP1 HSPBP1 NELFE M6PR DNAJC2 HACL1 FAM156A HLA-F EEF1B2 CYP11B2 UCN2 CAMK1D AKR7A2 DDX5 NUAK2 NIPBL PROZ FER ENOPH1 ARFIP1 AK1 BUB3 SRPK3 APH1B STAT3 COG5 CCT5 MNDA PKLR FECH RPL23A HYAL2 RNGTT SYNE1 CXADR MYH1 ST6GAL2 HSPA4L WWC1 RAB22A TMEM33 IFT140 IDH1 EIF3L MSANTD2 SERPINB6 RFC2 CHML STK17B PRKAG3 POP1 MYLIP RAB27A MED26 PDHA2 RAD23B RAB29 ATP6V1B1 PGAM1 PACSIN1 NFYC SHMT1 SLC25A38 SLC24A2 FERMT2 CCDC185 RTCA CLINT1 STMN1 A1BG DAGLB SKA1 TRIM69 TMPO PSMB1 URM1 EHD1 BCL11B AIMP1 TK1 ATP7B TPH1 NSD1 MAST3 EXOC7 RAB17 CLEC4F TEK EPB41L3 SPTBN1 ILK KLC2 NOC2L ASIP PSMD7 ST6GALNAC6 TOR1AIP2 CFAP52 KRT6B EFEMP2 TARS1 TIFAB RPN2 KCNIP3 ATP6V0C CADM1 RABL2B HSPA14 RPL3 PRPSAP1 HSD17B1 DRD5 GTF3C2 PTPRZ1 PFDN6 MIF4GD PIP5KL1 INPP5B NIPSNAP1 MACROH2A1 TIMM23 IFIT1 AIP PALLD ALOX5AP MDFI SOD1 MIEF2 CLTC NCAPD3 MYH14 IPO7 AARS1 SOD2 OSCAR RLN3 POMP PPM1E HAP1 SSX4 PYCR2 RABAC1 NPR3 RAF1 COG2 NME2 UTP3 KATNB1 BBC3 SPTLC1 SFMBT1 TMLHE FANCB ARL15 COPB2 VPS41 TRAPPC3 PSMA5 RAB26 MCM6 HUWE1 MYCN CUL4B PAN3 TXLNA ASB2 DPM3 UTP20 PIP5K1C MAFF ARF3 TRIM22 CHMP1A HAND2 EED MUSK HADH BAIAP2L1 RRM1 KIF3B ENTPD2 FBXO7 EXOC2 NADSYN1 LMNA MGME1 PRKAB2 YIPF2 PCSK7 SMARCE1 SH3GLB1 AREG PRKG1 VPS4B SPTB RAD50 ALDOA SCGB3A2 GCSH ERCC3 PLA2G5 ATP5F1B UCP1 TRH SUPT16H WDR12 OXCT2 ITPRIP IMPA1 RHOB SRPRA GPD1 SH3BP5 PYGB ACTR1B HAX1 JAK3 GAL TMEM132A XK TP53BP1 HOMER1 RALY MYO18B KL ACAP1 XRCC2 CAMKK2 RGS9 CFL2 DHCR24 TENT5A TPPP HEATR1 CD7 SNX1 SPTAN1 P2RY2 AGXT UBE2L6 TUBGCP4 KLHL20 WDR13 DPP6 ALAS2 GCHFR MRPL19 MOCS2 COMMD3 KCNN2 DDR1 PSMD10 PDE1A DERL3 PRLH CTDSP2 GSK3B RIPK3 CASP9 LRATD2 CRLF2 CNP GNAI2 CCT7 HSD17B14 CBY2 FEM1B CHRNG CDC20 FBXO32 ANKRD13D RXFP3 YME1L1 SUCLG1 PSMC4 PNMA1 BOP1 RAP1A CYFIP2 ZWILCH ARMCX2 FANCE UBXN6 MBD6 DRC9 PYCARD ATG12 DMD GPS2 TTC17 HIP1 KHSRP FTL LRPAP1 EZH1 TTC3 ADPGK PMP22 ATPAF1 PSMC3 CCNB3 KRT81 ENO2 P4HB PA2G4 NCBP2 IDH3A CNKSR2 DCTD PRPF8 NDUFS7 MCM4 FANCF VIPAS39 FAM50B MYO1A COPS8 ARHGEF18 NQO1 APOBEC1 ANGPT2 CUL1 LTA4H PDLIM7 MACF1 TMCO6 GABRB3 ETV7 HPN HLA-B ZC2HC1C ADCY5 ALPP UCN3 CALY INTS9 KCNJ4 INPPL1 OASL SNUPN NPR2 HK2 COPS6 RAD51B EPO RTN3 THEM4 CHIC2 PIGK KIF3A EPRS1 PSMD1 AP1S1 THOC7 SNX2 CRABP2 SNX19 NISCH HAT1 PPBP SPAG5 SGCB SMCP ALDH7A1 DHX15 BEX2 OMG RAB34 C11orf65 ENO1 SIX5 NPPC EXOC1 CHAT FERD3L KANK1 CKM BOC IFIT2 NME5 TRPV2 EEF1E1 EIF3M TUFM CNOT8 FCER1G STXBP1 ARPC5 AGL AHRR PGGT1B DEDD PGRMC1 GPC3 TROAP OLIG3 TUBA1C STX2 OSR1 PSMC2 SNTA1 TSLP RPS11 GOLGA1 CTSH ANKRA2 MTCP1 ADAR CTNNAL1 RUVBL1 PPARA NUCLEOLIN MYO3A SPATA2 ANKRD44 COPZ1 DYNC1LI2 PFN1 TOMM7 HEYL ABCD2 XPA LMNB1 KIAA1217 SARNP NLN RPS4X CAT TASOR2 HUS1 IGSF5 LCAT CSH2 TNFAIP3 RAN FAT4 PLAAT4 HLA-A LDB3 ABCB5 ARPC1B C4orf17 MGST1 MATN3 PHKG1 USH2A RGS17 GRHL3 ALS2 HLA-E NCF2 POP4 BAALC RAB1B KLHL3 IFNL2 AKR1B1 AKTIP SPA17 NOC4L AP1M2 QKI BCL2L1 SLC25A3 ATP6V1G2 ST14 OCRL PSMB4 ENAH VPS13D PDHB GSTA1 AGO2 MYH4 MELTF RASA3 ABRA ADRM1 PSAP LDHB RHO TESK2 SHKBP1 RAB40C GOT1 NEK11 CDKN2C SH3RF3 PTH2 RAPGEF3 LRG1 ANXA2 ANTXR2 TRIP12 FUZ RPL29 EDNRB MICA GPANK1 APOL1 MYH11 PPEF2 QRICH1 ATP4B EXOC4 TMEM230 MRPS6 CAMK2D SPTBN2 HDHD2 LRP2 DMXL2 CAB39 AVEN CNKSR1 AHCY FSCN1 CENPK UBE2J2 GABBR2 MFAP5 BATF3 SCGB1D2 NID2 PHYKPL GUCY2C FERMT1 HARS1 STRADB ILKAP RAD51AP2 PARN GOLM1 IP6K1 GBP2 ENTPD1 PFKL ARFGEF2 CHMP5 PSKH1 PDIA2 RAPH1 PFDN1 PPIB GCA ENGASE MNT DCTN5 ANKRD2 SH3GL1 KCNJ8 XPO5 GNB5 AP1G1 SAT1 RAB15 SMPDL3A DUSP19 PMS2 SLC8A1 ZNF609 MCAM GSR TCEAL1 COPG2 CGA ATG5 YLPM1 MAFG MIOX RHPN1 ANAPC5 ZP4 PACSIN2 BTF3 CAMK2B TERF1 POMT1 SGSM2 NUP205 PAFAH1B1 FBH1 SLC25A11 GNA11 ALDH3A1 LRP8 EIF4A1 TSPY1 ATPAF2 IFIT3 ADAMTSL4 FBXW4 SLC12A6 ACVR1 SMC3 SAA4 RAPGEF4 RTN4RL1 FEZ2 UCHL5 TRIM29 MCC SUB1 PEX3 CCDC47 RAI1 NAA38 VIL1 PIN4 KHDRBS3 AMELX DMBX1 BSPRY TBC1D5 RPS6KA2 ACMSD OGFOD2 ACAN COG4 COPA PDIA6 GEMIN7 SLC27A5 QSOX1 SPDL1 NUFIP2 POLR1D PRMT8 PALS1 UCK2 DES RPS13 DNMBP MMAA ETFB IGF2 PSMC1 KLC1 MCOLN1 RCN2 PDIA5 SLC1A5 TRA2B KRT8 SMC1B PEX5 HK3 CGGBP1 HACL2 GPX2 TCOF1 PRP4K ST3GAL2 NCAN TNPO2 DICER1 ATP5F1A GPR50 PSMD4 TRIM38 CDC45 USP47 NHLH2 CCDC88C ASL ARPC4 TAL2 PSMD12 PKIG GLUD1 ACP1 KCNJ11 SERPINB9 ANXA5 HERPUD1 AMIGO3 CTPS2 COMMD10 GIPC2 ELAC2 ANKS1B CUX1 GADD45B NLRP12 AFF4 HSD11B1L ARHGAP17 ANXA7 RAB11FIP3 RRAD TTC19 TH ACAP3 STAT5A CDK14 CCND2 EXOSC6 VPS52 CAVIN2 UBA7 CDK19 ADAP1 YTHDC1 SHOC2 RCHY1 SMAP1 OLFM4 NOP53 GLO1 RRN3 MYO18A CTNNA3 RPL11 GPRIN2 PPID MYO1F PQBP1 MBD1 MRPL10 CLEC2D HOOK2 PRDX4 CTLA4 RAX2 IFRD1 KIF6 YIPF6 TSPYL4 ARHGAP33 DLG2 RAC2 EMC2 NMD3 PFKFB2 SYNC C8B MCHR2 DNM1 CAPN1 MIP ASIC3 HOMEZ RAB4A RBM17 NCSTN BCAP29 CLEC4A POLR1C BICD1 CD27 AKR1C1 EPM2A FGFRL1 RNASE6 SPSB1 TLL1 KIF2C BRMS1L SVIL ADSS2 DNAJA3 ATG9A EFHC1 HBA2 IKBKB APOE FYRD1 UQCRB PISD PRPS2 STT3A IKBKE MTHFS TOMM22 NOD1 MLXIPL SLC25A20 EIF3J RPIA NINJ1 CARD8 NUP62CL RFC3 LDHA ELP1 SOBP ACOT7 ABCB11 CECR2 SERTAD3 MVK SCGB1A1 CDCA5 MSLN CDK5RAP1 CYBA FMOD HSD17B10 AANAT COMP ANKRD6 CD1A ELOC AIFM1 APEX1 SPP1 PSMB10 BABAM2 SNX5 FLNC RPA3 MTSS1 CASP10 HMGB2 RNH1 UNC13B CCDC17 PGAM5 MTX1 IFT20 MECP2 CCT4 ALG13 HNRNPLL SKIC3 ELP2 NAT2 EEF2K ASB13 KLHL42 CUL9 MYH7 S1PR4 TFPT HSPA13 SLC3A1 ZMYND11 UGT2B7 PDHA1 PTPN5 CELF2 LMBR1L UNC13D RAI2 STX16 GTPBP1 BBOX1 RIT2 ECH1 FDPS HMGXB4 RAMP3 C14orf119 ACVR1B NPR1 CAPNS1 SCHIP1 MRGPRX2 ACTL7A CBS IDH3B SART1 TRPC6 XPO7 GTF2A2 ANAPC11 ASB6 CDK4 MYH10 DNAJC14 TBL1XR1 NSUN2 ABTB2 ARFIP2 FCHSD2 RACK1 FBXW2 H2BC26 TMEM147 FUBP3 IMPA2 ALDH5A1 ARFRP1 IL27RA MAN2C1 JUND KIF4A DHX16 KIF5B BCL2L14 CTAG1B CRYZ PHB1 PTX3 TSNAX ANKRD12 SMC1A UFSP2 DSCAML1 CHMP6 RASL11B FKBP5 DCTN2 SF3B4 TSSK4 DHFR TGS1 VAMP4 GPSM1 RANBP3 WDR91 DSN1 ITSN2 PSMB2 CCDC14 PPM1J ABCF1 NUP85 CD244 CHUK KISS1R TCFL5 RHOD APOBEC3C KLHL27 RUSC2 PFKM STIM2 ODF1 PDP1 RAB31 ABCB7 TSG101 HUNK HDGF TNFSF11 STMN4 YWHAG P2RY12 GPSM3 RAB11A ALCAM RAB32 STX5 VHLL GNAZ PPP2CB GPHN LAMTOR5 CLP1 CRNKL1 HBEGF XRCC6 FTH1 ABCD3 CRYGC PRPF38B ABCC9 PSPC1 IDH2 RAB11FIP5 ACACB IL1RAPL1 CXCR6 MTFR1 TNFAIP8 TSACC PWP1 PXN ANKRD27 MGAM HJURP FLG UBXN4 USH1C CHMP4B COPB1 CIC PRMT5 CNN3 DPY30 MYH13 P2RX3 SLC25A4 CHMP2B LRR1 RPL6 COASY PEX6 PRPS1 FEM1A MYF6 CAD PCBP4 LHX9 COQ6 PSMB8 TEKT4 P4HA3 CKAP2 PEX2 NAPG HSPA5 TRAM2 SNX4 ERCC1 SS18L1 ARPC1A PWP2 UVRAG DEXI PITPNA DCP2 ANXA4 GSTA2 FAM76B VCAN ALPL MAPK11 TRPC1 TOMM70 ECHDC2 NAPA DPCD IDH3G RAC3 KIF23 AHSA1 NUBP1 RAB3C CA9 PCGF6 ACTN1 DDX42 CMKLR1 PURA CCL2 LCN2 ASB4 MFN1 PRPH
